Gene lists read by software from the paper's tables and supplementary files (Rummagene). Names were converted to human gene symbols, whatever the organism studied; row order is not kept.

Genes (42): ABHD14B, ABR, ACVR1B, ACVRL1, CLIP3, CPLX2, CRTC1, CX3CL1, ENTPD2, FBXO41, GIPC3, GNAI2, MDGA1, MMP14, MYO1C, NANOS2, NCOR1, NFIX, NKIRAS2, OSBP2, PACS1, PHLDB1, PKP2, PLCD3, PMF1, PPM1H, PPP1R16B, PRCD, RAB6B, RAP1GAP2, SDC3, SLC12A4, SLC38A12, SON, STK40, TNS4, TOB2, TOX2, TTLL6, WDTC1, ZC3H7B, ZMIZ2
Column: 12885_2019_6416_MOESM5_ESM.xlsx-Sheet1-Supplementary_Table_2_42_candidate_genes_of_miR-762_predicted_by_Target_scan_and_miRDB_programs_in_the_current_study
Caption: found to be potential targets of miR-762 by both programs (Fig. 4a, Additional file **5**)  Additional file 5: Table S2. 42 candidate genes of miR-762 predicted by Target scan and miRDB programs in the current study

Paper: PMC6905032
